Source: Rummagene, which extracts columns of genes from supplementary tables. Genes are given as human symbols even where the study used another organism, and not in the table's order.

Genes (6): CCL2, LIF, IL6, ZNF395, HPRT1, IL1B
Column: MI2015-804264.nxml--Unnamed_0
Caption: comparative threshold method [27]. The primers that were used for RT-PCR are summarized in **Table 1**  Primers used for quantitative real time-PCRZNF395IL-8IL-6IL-1βLIFMCP-1CA IXHPRT

Paper: PMC4502306
